Source: Rummagene, which extracts columns of genes from supplementary tables. Genes are given as human symbols even where the study used another organism, and not in the table's order.

Genes (19): DOK5, SNAPC3, HOXD10, SERPINB6, UBR5, AQP5, WSB2, A2M, C6orf15, PLOD3, TNNT1, PRRX1, GRM3, ADAM17, CABP1, PPP4R3B, STRN4, CD177, MSX1
Column: 1753-6561-6-S7-S1-S1.PDF-0-Subnetwork_1
Caption: the classification performance of high-scoring subnetworks to that of statistically significant subnetworks. On the GSE**1**  Additional file 1List of 9 statistically significant subnetworks identified for GSE14333 dataset. All the gene products in the 9 statistically significant subnetworks identified for GSE14333 dataset are listed, as well as the covered colorectal cancer stage and cover direction of the corresponding subnetworks. Please note that these gene products might not be direct neighbours in the PPI network, as we set the network distance parameter ℓ = 3 in the experiments  Click here for file

Genes (19): H2BC15, SRSF4, ALX1, BCAN, CRCT1, NXF3, EXD3, LMO3, NOS1AP, GYS1, COPS8, ZNF335, ZBED1, MST1R, SERPINI1, YWHAQ, PARP4, DNTTIP1, IRF1
Column: 1753-6561-6-S7-S1-S1.PDF-0-Subnetwork_2

Genes (11): RALGPS2, ARL2, PECAM1, NUP37, CD27, STAT3, CD163, MOB4, NEO1, OAZ3, XPC
Column: 1753-6561-6-S7-S1-S1.PDF-0-Subnetwork_3

Genes (13): XBP1, ZNF398, STAM, ABI1, SHC3, RTN3, ARHGEF9, PPP1R9B, DUSP22, SENP2, CBX3, DLX2, TRIM6
Column: 1753-6561-6-S7-S1-S1.PDF-0-Subnetwork_4

Genes (17): DIMT1, KIT, AXIN2, IL4, PRIMA1, GTF2H5, CERT1, GANAB, AQP3, DNAAF5, TTBK1, MAP2, SIGIRR, PDIA3, SP140, MEP1A, PTCD3
Column: 1753-6561-6-S7-S1-S1.PDF-0-Subnetwork_5

Genes (15): ZAP70, SH3RF1, EPHB4, NAT1, HRAS, CCNB3, SNX17, DYRK1A, PPP6R1, PTEN, LRP1B, IFITM1, NUDT14, SYTL4, PRKCA
Column: 1753-6561-6-S7-S1-S1.PDF-0-Subnetwork_6

Genes (18): ZRANB1, H2AC11, TAOK3, NRG2, NPLOC4, SNTB1, TFG, FMNL1, LRP1, CD38, VPS37C, DUSP22, ELK4, CTRL, NDE1, VEZT, AJAP1, SEC61A2
Column: 1753-6561-6-S7-S1-S1.PDF-0-Subnetwork_7

Genes (10): ZNF581, ADGRA2, C8orf48, NTRK3, MTOR, SIRPA, ONECUT1, U2AF2, ENKD1, COL4A3
Column: 1753-6561-6-S7-S1-S1.PDF-0-Subnetwork_8

Genes (16): GRM4, SMC1A, MED23, PEX10, LRFN1, COMMD1, NCSTN, HIPK1, CLSTN3, G3BP1, BBS2, DDB1, EPHB2, LRSAM1, AGAP2, KIF1A
Column: 1753-6561-6-S7-S1-S1.PDF-0-Subnetwork_9

Paper: PMC3504924
